Source: Rummagene, which extracts columns of genes from supplementary tables. Genes are given as human symbols even where the study used another organism, and not in the table's order.

Genes (10): EPG5, PRUNE2, SLC16A12, CFLAR, DYNC2I1, PPME1, ARHGAP26, BMP1, ROR1, UGP2
Column: 41467_2025_57693_MOESM4_ESM.xlsx-Prior_associations-Unnamed_3

Genes (10): DUSP4, CXCL8, KCMF1, CLDN1, ZBTB21, MYPN, HS1BP3, NEK7, DMRTA1, EXOSC9
Column: 41467_2025_57693_MOESM4_ESM.xlsx-Prior_associations-Unnamed_6

Genes (16): CXCL8, CDKN2B, KIF13B, C2CD2, SLC45A1, MLPH, ANXA5, GCNT1, SFTPC, KCMF1, RHOB, IER3, PLK2, ZMYND8, OSR1, CEBPB
Column: 41467_2025_57693_MOESM5_ESM.xlsx-sort-by-SNP-coord-Unnamed_5

Genes (187): MAP2K3, SERTAD4, GREM1, ARHGEF2, TPM1, EGR3, BACH1, AZIN1, PLXNB2, MPP7, VIM, BHLHE40, ALDH1B1, CDC42EP1, RNF11, HES1, TNFAIP1, ENC1, AMIGO2, COL16A1, ADSS2, EFNA1, GIMD1, EPHA2, MMP2, TENM2, COTL1, AGRN, SMURF2, NGF, XPO6, SMOX, CSRP1, EPPK1, TRIM8, FMN1, BST1, TMEM95, LAMB3, DUSP14, SERTAD2, TAGLN2, NAT14, TRAF1, ADGRB2, ELAPOR1, CYP24A1, PHF1, URGCP, EHD1, GRPR, SYNJ2, DNMT3B, LGALS1, SEC22B, VXN, EXOC3L4, PKM, FOSL1, VWF, GJC2, NT5E, TP63, LIF, PLAU, ALDH4A1, FBXL5, BCAS1, ERF, GBP2, KRT80, FLOT1, ACTC1, WNT7B, COL15A1, CDH5, MYPN, GLIS2, PADI1, ZBED11, STX1B, PTPRC, C11orf68, TOM1, SLC46A1, PHLDB1, ADORA2A, PLEKHG3, DUSP8, IL6, CGN, IKBKE, CPA4, NUAK1, KRT23, CD276, DNAJB2, QSOX1, TUFT1, FST, OR51B5, UGDH, ELF3, CRYBB1, LAYN, TMEM87B, AJUBA, PITPNM1, C8orf58, KRT33B, RAB30, CHI3L1, MMP14, EREG, TGFBR1, FMNL1, VASN, GATA2, NR2F2, KRTAP2-3, PLK2, MSC, CHMP4B, URGCP-MRPS24, NABP1, MISP, SREBF1, IER2, CPA5, GPRC5A, TMEM217, ZBTB21, BCL3, MAFK, ID3, FIBP, AXL, CELF4, PDZRN4, MACF1, CAVIN1, TNFAIP2, SFXN3, PLEKHO1, PHLDA3, HYI, MNT, HMGA1, STX6, BMAL2, C21orf91, TNFSF9, TMEM184A, HBEGF, IGFBP3, PMEPA1, KRT17, NAB2, TFAP2A, ALPK2, BICDL2, SMAD7, SLC7A5, PRR7, DAB2, RGS6, CNN1, ARID5A, PCED1B, NINJ1, MAP3K7CL, LAG3, MRAS, ITGA3, COX7A1, STK38L, TINAGL1, HOATZ, CORO7, IFFO2, ARHGEF5, CMTM7, MEF2D, BTD, PDP1, SMS, SINHCAF
Column: 41467_2025_57693_MOESM6_ESM.xlsx-Genes_Dex-vs-veh_Down_padj_0_05-Gene

Genes (634): SLC39A12, ASAP2, BCL6, LAYN, ZNF366, ARHGAP31, PHLDB2, SERPINE2, ALCAM, IFNGR2, ASAP1, B2M, PDGFB, TBK1, SEMA3C, PRSS57, MTURN, EMP3, ABR, TIFA, ELF3, CSF1, TRIB1, MUC2, UTS2B, SRFBP1, KDM6B, MRNIP, ZC3H12C, MPP4, TGM4, SLIT2, DMXL2, NFKBIA, TMEM72, KLHL5, CYB5A, ITGA5, CD70, APBA3, TMCC2, BASP1, ADSS2, WTAP, APOBEC3A, FBN1, TBC1D2B, TNFAIP1, ELAPOR1, ABTB2, ANXA8L1, DIABLO, STARD10, PTPRN2, TMEM237, NINJ1, DNAJB6, SLC9A8, GRM5, PLXNC1, SBNO2, PITX1, BTG3, RANGAP1, MBNL2, C1QTNF1, FILIP1L, KRT6B, MAOA, RASSF4, SLC6A7, PPM1K, EXT1, LTB, AP1AR, ZFY, SAA1, COXFA4L3, TGFB2, EGFL6, ARHGEF2, ALDH1B1, TATDN2, COL5A2, TMEM52B, EFNA1, RAC1, SHB, TMEM273, NFKBIE, MRPS24, HELB, PLOD2, SGPP2, SRPK1, CAV1, HIVEP1, RHOBTB2, MTMR1, JMJD6, CDH5, UGDH, CAMK1G, RAB32, EPHA2, IL7R, SOD2, NCR3LG1, KYNU, IFIH1, MMP3, TLE1, ABL2, PISD, MRGPRX3, PLEKHA4, SMAD1, REL, MSN, SPSB1, CLEC2D, FOSL1, NUAK2, RASEF, GPX4, FLOT1, JAK1, HLA-F, BCAR3, FNDC3B, CRTAC1, DRAM1, RALA, MEAK7, CTNNAL1, BID, NCOA7, ABCF1, CMSS1, DARS1, SLC25A12, ELOVL5, LYPD3, LHFPL6, ACKR3, NFKBIB, PALM2AKAP2, OPTN, CNOT12, IMMP2L, ATP9A, SERPINA1, LGALSL, C18orf63, GNG2, ESM1, AMIGO2, TMEM156, TJP2, PSME2, BCL2A1, GORAB, KLF10, RND3, CTSS, PIK3CD, BAMBI, TMEM217, SLC9A9, IFNAR2, VXN, ZNRF2, NEDD9, GUCY2D, ATP2B1, TNFAIP6, RAP2C, MTFP1, TRIM47, ACAT2, CTSC, PATL1, FRMD6, CHST15, SEMA4B, HLA-B, FMNL3, PIK3R5, NFATC1, URGCP-MRPS24, SVIL, GPR176, CFAP52, XXYLT1, CXCL2, ZNF823, PCED1B, PLAU, SERPINB2, CD34, LAMB3, PTGFR, SDC4, CXCL5, HIBADH, TOR3A, LRRN3, UMODL1, WBP2, IRAK2, URGCP, TRIM46, REXO5, GTF2F2, MAP3K8, PTX3, TANK, TAB2, BMAL2, AGXT2, ELF4, RNF144B, OSER1, TNFAIP3, NFKB2, AOAH, LDAF1, CHMP4B, CSF2, BAZ1A, NAMPT, TEX46, TBC1D4, ZNF697, MAP4K4, IGFL1, ASB2, BTG2, ZNF664-RFLNA, EDN2, SERPINB8, RNPEP, CD58, ITPR2, STX1B, EGFR, HAPLN3, GRM8, ANKRD33B, SEC14L2, STX4, MYLK, HINT3, GARIN1A, PIM3, CASTOR1, CARD14, DSTN, NOTCH2, ZC3H7B, IL1B, TLR2, HNRNPC, CYB5D1, RCVRN, SERPINA5, CALD1, LIF, RARRES1, ITPKB, TRAF3, SAMD4A, ADTRP, ELK3, PTPN12, USP43, SYCP2L, TMOD3, UBASH3A, ACO1, CXCL10, ZEB2, BHLHE41, SLC11A2, SLC39A8, SLX4IP, LST1, DDX3Y, SOX13, CEP135, SALL4, NLRP3, METRNL, C3, ZBTB10, STK40, ANK3, ELOVL7, GBP2, C11orf86, CD83, ATP1B1, SEC24A, HORMAD2, TAF4B, ANXA7, PLEKHA1, CDKN2B, CXCL8, IFNAR1, DAXX, AKR1B1, ERN1, SLCO3A1, PDCD5, LYRM4, SAT1, GPR108, PML, FTH1, TP53BP2, SERPINA6, SLC30A7, CCL20, UGP2, SLC18A1, FAM222A, MUC1, GRAMD2A, KCNA6, RRAD, TNFRSF10D, BEST1, RIGI, EDN1, CAPSL, ALPK2, TRIP10, AFF3, MACC1, OLR1, INHBA, P3H2, HOATZ, MMP20, B4GALT1, ICAM1, FAP, PLA2G4C, RIPK2, GYPC, EFHD2, GBP1, MSC, DENND3, LRRC49, BAHCC1, SLC9C2, STOML1, IL32, ZFP36, HSPG2, PHLPP1, LRRC17, PSD, TAP1, SRGN, TNFRSF18, INTS6L, GPIHBP1, NRIP3, ABCA1, MFHAS1, SIX5, PITPNB, TNFSF14, RFFL, GATA6, GSAP, NGF, TWIST1, RAPGEF4, IL18RAP, APOBEC3B, QKI, PPID, ATP2C2, DCUN1D3, PIEZO1, CLDN1, UXS1, IL2RA, CACNG8, NFE2L2, TNFAIP8, LSS, B3GNT5, SAV1, LACC1, ZNF670, B3GNT4, COL7A1, COL27A1, CFAP58, OSMR, RNF19B, CD47, CKAP2L, NFKBIZ, ANKRD11, MIDEAS, ZC3H12A, MCUR1, ETS2, SDCBP, EPPK1, LYRM1, C6orf132, WFDC3, EFNB2, ANLN, ANKLE2, FGF5, GCNT2, CCNL1, TGFBR2, N4BP3, APLF, GYS1, C11orf91, CYTH1, TIAM2, PTGER2, FNIP2, TRIM25, LHFPL2, KRT37, AKAP13, CSGALNACT1, PPP3CC, APOLD1, PPP2CB, NNMT, GCH1, GBP3, SQOR, ADGRG1, CSRNP1, CD9, CFLAR, SLC25A51, REPIN1, CSRP1, NAA38, RETREG1, ANKRD18A, ABI1, ENPEP, MAGEC1, FOXL1, FAM20C, CD82, GPX3, NRP2, TNFAIP2, ADAM9, BTBD8, TNF, RGL2, DEPP1, SPHK1, PAX8, PBX4, RB1CC1, IKBKE, SMURF2, TMEM50B, IRGQ, CYTH4, AHR, MEFV, UPP1, NEURL1B, NEDD4L, TNFRSF9, NPAS2, VPS37C, SLC12A7, ERRFI1, SCN1B, MSANTD3-TMEFF1, DUSP6, PM20D1, ATP13A3, LOX, TAPBP, DLG1, RNF145, ARL5B, TULP2, NFKBID, PPP4R4, CANT1, ECE1, MAFF, ZBTB21, SAA2-SAA4, NOCT, BIRC2, XKR7, CYLD, TRAF1, PLK2, NELFE, CLIC4, MARCKS, G0S2, ETS1, NFKB1, EIF4E3, APOO, CYFIP1, IRF1, ST3GAL4, JUNB, GNA12, CPEB2, AMOTL2, THAP10, TMEM63B, EREG, ITGB8, HNF1B, IL6R, DUSP3, ZBTB22, PSEN1, ERC2, ERBIN, CACFD1, KCNJ15, AP1B1, SMAD3, AGRN, XBP1, NIFK, FBXL13, PTGES, PPP1R15B, ADHFE1, CDV3, GFPT2, PAPSS2, SNRPA1, MSANTD3, CXCL3, IL1A, MAPK6, HAND1, TNIP1, SLC7A5, EXOC3L4, CXCL1, FIBP, SOCS3, HDGF, DSE, RAB3IP, PKD1L1, MT2A, TP63, SLC2A6, CIDEA, ASS1, TBC1D12, SERPINA3, SMOX, TBC1D10A, AMPD3, MYOF, CFB, BIRC3, ABCA5, PDE7B, COTL1, LRRC1, ARHGAP26, NIN, MAP2K2, GCSAM, AZIN1, TNC, ZNF620, IL18R1, CCDC50, DPM3, FGF2, ICAM4, PANX1, SLC25A37, TRNP1, PIM1, SMS, ABAT, VEPH1, TWIST2, EBI3, ICAM5, RSPH1, IL6, ANXA8, CD44, EHD1, TNFRSF10B, ATL1, MEIOSIN, HIVEP2, MCF2L2, MEX3B, CXCL6, TICAM1, SLC50A1, ANXA5, ARHGAP6, PTTG1IP, KLRC2, RBM47, ACAN, SLC35G1, CTRC, NPHS1, STAT5A, SLC39A14, ITGAV
Column: 41467_2025_57693_MOESM6_ESM.xlsx-Genes_TNF-vs-veh_Up_padj_0_05-Gene

Genes (168): CPT1B, FIGNL1, PEX5, ATG3, FLVCR2, ST6GALNAC6, ATOH8, GIT1, MSL3, PGBD2, FAM107A, GRAPL, ID3, ARHGEF39, CETP, ANKRD34A, TMEM179B, TINAGL1, PXK, MXD4, RAB36, DUSP4, DNAJC4, HMGN3, HACL2, FHL3, NINJ2, MAP3K6, ALDH3B1, CMTM7, PARP16, HOXB4, CSTF1, TXNIP, NISCH, GRK2, COQ2, TMEM121B, TNNC1, PGF, RAB4A, FAM217B, AP3M2, PHAF1, LBH, SEMA3F, C8orf58, NT5E, HOXB2, GNG13, TRPM8, WDR54, SYNE4, SDHA, WDR97, CDR2, FOXJ2, ABHD4, KLF16, PYCR3, ZNF205, JDP2, SHISA2, DACT1, ANKRD53, ZNF613, NDUFS8, DAD1, ZBTB24, BMP4, AUNIP, SRD5A1, SLC1A4, CISD3, MGARP, STC1, ALG1, UBTF, MZT1, TMEM250, THYN1, TIGD2, CD180, SEMA4G, CCDC127, MMP2, INKA2, TCAF2, ABHD14B, RARA, GOT2, ZSCAN12, NRSN2, DCLRE1B, LSM14B, PADI1, ARHGEF25, GRAP, C19orf67, ZNF287, BMF, ZNF778, YIF1B, HSPB6, PDIA6, TTC34, PLAC8, SLC7A7, PIAS3, RTL10, CBX2, NTN3, GPRC5C, DUSP28, IRF2BP2, TIPE3, TMEM129, C5orf22, TMSB4Y, ZNF223, SPSB2, GNB1L, IL17RC, C1orf198, FARSA, CLDND2, POLR3GL, HOXB3, UFSP1, TMEM94, KRT80, L3HYPDH, MAMSTR, FHIP2A, RGS14, HOXB5, JKAMP, ITGA3, ENO2, ABHD1, TRAM1, VSIG8, MMP14, ZNF398, CAD, TCEA2, HMGB3, PCGF2, GPR150, GYG1, VSIR, GPR180, CHTF18, ANKRD50, CDH23, SLC46A3, SMIM3, SRPK3, CYP4V2, WBP1, FASTKD3, CHRNG, LRRC24, MYO5B, ATG16L1, UBXN2B, SH3BP5L, CYB5R1
Column: 41467_2025_57693_MOESM6_ESM.xlsx-Genes_TNF-vs-veh_Down_padj_0_05-Gene

Genes (1087): COL7A1, SUSD6, SLC6A7, NFATC1, SLK, BTG2, PRRG1, SERPINA3, GPR176, LPP, IFNAR2, TEX2, PLAC1, PGM3, SLC25A18, ATP9A, PTPRN2, FAM20C, KRT32, AFDN, NTRK2, ATP2B4, SLC9A8, NRP2, MRPL33, PTTG1IP, PTH2R, MMP20, COL27A1, NFKB1, TIPE3, XIRP1, GNG12, SOD2, ITPKB, ZNF385A, PPP1R15B, FHL1, PTGER4, KCMF1, BMP1, ART4, B3GNT4, GLP2R, RSPH1, C14orf132, NRAP, SPIDR, CCDC181, PTGIS, CXCL10, GADD45A, HINT3, HLA-B, LRRC43, JPH2, PNMA1, DUSP5, ARHGAP26, CADPS, LSP1, KLF10, TGIF1, MSANTD3-TMEFF1, SERPINA5, BIRC3, PITPNB, SHROOM2, SORT1, CYP27A1, PHLPP1, SMIM3, PTGFR, BCL2L1, LAD1, HEG1, ADAMTS12, ARMC8, CCBE1, FILIP1L, EIF1AX, ST3GAL1, SLC26A2, PLCXD3, CYTH1, SEMA3D, SCAMP1, SEC14L1, TNFRSF6B, MPP4, SIX5, S1PR3, MAP3K6, DSEL, DDIT4, ABR, ANKRD33B, PSD3, GARIN1A, RAPGEF1, ITPR1, CSNK1D, NIN, PDE7B, FAP, ZBTB38, APOLD1, PSD, VEPH1, ABCC8, SYNPO, TLR2, GCLC, TSC22D3, ENGASE, PDK4, TIPARP, CCDC126, TBX3, LRRN3, TNNI1, CYTH4, SLC7A8, CCNG1, CNOT12, PDZD2, CLASP1, LAMA3, MTUS2, SYN2, CPNE7, IL19, OXCT2, ANKRD11, DEPP1, RASSF6, MCF2L2, CTRC, GPRC5B, DCPS, SSTR2, BID, BCAR3, SLC10A1, FGD4, OSR1, IL18RAP, IGFBP1, GFPT2, SLC9C2, MTURN, YWHAQ, SDK1, SPHK1, TMEM52B, SLC38A2, LYRM4, DHX58, IL6ST, ANLN, SLC19A2, FPR3, TNIP1, IFITM10, DUSP10, OSMR, MEFV, FNDC3A, STK11, TRNP1, TIFA, KCNJ6, PLA2G6, SNCAIP, TRA2B, OCLN, CLEC16A, TOP1, PACSIN2, PTPN12, LMCD1, CD28, PATL1, PHYHIP, PLCE1, TBC1D10A, CST3, MAP2K2, IMMP2L, WNT5A, ELF3, KCNJ15, PLSCR2, LRRC1, ANXA8L1, C6orf132, VXN, LRTM3, CPD, TRIP10, TLE1, BCL6, ELOVL7, EVA1C, TMEM50B, DYNLT4, ANKRD2, NEBL, RYBP, MAML2, MT1M, FTH1, SGPP2, SAA2-SAA4, ERRFI1, DNAJB6, IGFL1, S100A2, RBKS, SP110, SLAMF8, HSPH1, ADAM9, ARF1, HORMAD2, BCL9L, P4HA3, RIPK2, SRFBP1, SLC31A2, IL2RB, HAS1, PRDX6, TBK1, EYA2, METRNL, IGF2BP2, IKZF2, CARD14, BEST1, HMGA2, ACO1, PANX1, MND1, DHRS12, AGRN, FDX1, CRADD, PPTC7, FOSL2, APLF, CFAP58, CXCL13, PLEKHA7, UBALD2, CDK6, PPME1, PKP2, SPSB1, GUCY2D, PATL2, DNER, PLD1, PLXNA2, IKBKE, FADS3, DGKI, MTFP1, ACSL3, TANC1, MAFF, ASS1, SH3RF3, AXIN2, CACNA2D3, TMEM207, SLC7A14, HSPG2, CRTAC1, HIVEP1, FOXC2, AKAP13, FOXO1, EGFL6, KIF13B, PALM2AKAP2, SLC25A12, SFTPC, NINJ1, JAG1, SLA, CMKLR2, ADAMTSL3, FAS, NUAK2, RGCC, PARP1, PRKCH, MEIOSIN, UBE2D1, HECTD2, DCBLD2, IFIT3, MT1E, MFSD2A, IL18R1, S100A10, TP53BP2, RXFP2, PPP3CC, TEX46, SBNO2, SPOP, RAB38, SLC30A7, ZNF622, METTL13, TBXAS1, NSMCE1, CCN4, TJP2, MYC, LGALSL, INHBA, PRKN, TRIM54, ZNF664-RFLNA, SUSD1, B3GNT5, FOXL1, KLF7, LRRC49, PSTPIP2, NOD2, AP1B1, RFESD, EYA4, BOD1, KYNU, MXD1, CNKSR3, HELZ2, ANKRD55, STRA6, C1QTNF1, ROS1, ANKRD18A, NPR3, CACFD1, CNDP1, EIF4E3, IL7R, ABCA1, SGK1, TMEM164, ADAMTS8, AEN, SACK1A, CPLX2, OSER1, NIFK, DEXI, SLC2A6, GCSAM, PDGFC, CXCR5, FKBP5, CCDC200, SH3TC1, IFNGR2, FUNDC2, TNFAIP8, SERPINB2, JAK1, RAP2C, RAB8B, CD34, CAMK1G, IL1A, PXYLP1, IL1B, SEMA3C, EPS8, KLHL4, USB1, AHR, UBE2E1, GAB3, SLC16A12, RNF113B, CCL20, ARHGAP6, BAIAP2, KRT37, CPEB4, SLC22A5, TGFBR2, WFDC3, SLC27A6, PLAU, EDN2, BBS10, ECPAS, IL32, REN, CYLD, ARMC12, KLF4, SERPINE1, ZNF217, HEPHL1, PPA1, EFNB2, USP43, WASF3, RHOB, FMNL3, ASAP1, NT5DC3, UGP2, ENPEP, SLCO5A1, TSPAN9, LRRC8A, MUC1, WTAP, TRPM6, IL2RA, TNPO1, MAOA, IL1R1, SYNPO2, PER1, ZBTB10, TMEM106A, ANXA2, MXRA7, CHRDL1, DCLK1, SAT1, LTBP1, GRAPL, FGF16, ACMSD, SERPINB8, ITPKA, CTNNAL1, TNFAIP2, CEBPB, PIK3R5, GORAB, RAB20, TNFRSF21, GATA6, APOBEC3B, CYS1, HNRNPC, ITPRIP, SAMD4A, DECR1, STARD13, TNFAIP3, HIPK2, C1orf35, ADRA1B, CDC42EP3, BORCS6, DAW1, TMEM131L, NAV2, DOP1A, CSF1, ADGRG2, CDC37L1, HS3ST3A1, ASB2, ENPP1, GNG2, STOM, HSPB8, PHKA1, REL, ASCC2, ATP2C2, HIF1A, TG, ZNF189, AKR1B10, HFM1, NFKB2, DCUN1D3, ADTRP, TNFRSF10D, MTNR1A, AKNAD1, MOSMO, C3, TNF, FJX1, PDZD8, TMCC2, PTGES, PRSS57, BCOR, ANXA5, PDCD5, CDV3, LHFPL6, ACKR3, NFIB, MMD, COQ8B, PAX8, ABTB2, BTN2A2, PPP4R4, CLEC2D, TRIM46, ITGBL1, EDN1, SNRPA1, ICAM4, EPB41L5, SDC4, CHIC2, ABLIM3, NPAS2, CAPSL, DPYSL2, ADGRF4, NXPH2, ARHGAP24, CIDEA, SIRPA, B3GALT5, GLIS3, IP6K3, IL7, RCVRN, CAPN12, ZNF366, RELL1, TULP2, LIF, NAP1L1, EXTL1, CYP4B1, ICAM1, STOML1, EXOC3L4, PIK3CD, SOX9, RNF144B, EHD1, LMOD2, SQOR, IRAK2, CCNL1, CKAP2L, QRFP, ALPK2, CSRNP1, ELK3, DNM1L, MT2A, GPX3, B4GALT5, SLC25A51, TWIST2, CDH5, IRX1, GAS1, RBMS1, FAM107B, LRCH1, CYP19A1, CRISPLD2, CATSPERB, THBD, MT1X, RIPK4, SLC38A4, ZBTB16, XBP1, ESAM, MGAM, QKI, ICAM5, HOGA1, TRIOBP, ACSL1, B2M, FAT4, KLF6, GSR, CIITA, TNFRSF10C, THSD4, PDGFB, NFKBIA, FBN1, ESCO2, PID1, SHROOM3, LHCGR, TBC1D8, MOB3C, USP40, CORT, RARRES1, GDF6, DISC1, CBLB, RNF175, KIF3C, IRAG1, ODC1, ZFP36L1, TNFRSF9, NNMT, KRT7, SLC45A1, DENND3, FAM43A, POPDC2, ALDH1A3, HAND1, NADK2, CSF3, DDX3Y, PLEKHF2, AREG, HAS3, LARP6, ACOXL, SEC14L2, BEAN1, LYRM1, HPCAL1, SAA1, PTGER2, TENM4, CD47, HDGF, IGFBP2, AGK, PINX1, REXO5, FLVCR2, ITGA5, MSN, AK3, SAA2, MBNL2, CXCL3, SLC14A2, RHCG, EBI3, NCOA7, PVALEF, EFNA1, UPP1, CFB, MAP2, LDHA, CAV1, UXS1, MEAK7, KDR, GSAP, KLHL5, TNFRSF10B, SERPINE2, GRAMD2B, CSGALNACT1, NEDD4L, KDM6B, RRAD, MFHAS1, SERPINA6, ACSM6, HHIP, DUSP6, ATL1, DARS1, XXYLT1, ALOX5AP, NEDD9, ALCAM, CABCOCO1, WBP4, TENM1, TRIM16, SLCO1B3, BABAM2, IRX2, ANGPTL4, CACNG8, RANBP17, HSD11B1, OXSR1, CHST3, NRIP1, CLK4, RAD9B, PPP2R1B, TMSB10, SLC5A1, NET1, DKK1, KCNJ16, KLRC2, LACC1, CFLAR, AMMECR1, PLXNC1, ABTB3, FN1, DDAH1, RPS6KA2, UCN2, DPM3, GRAP, LAMA2, ZNF697, PTX3, GPR108, TFCP2L1, ZNRF2, ZNF620, PDLIM1, RERE, SAV1, ANKRD1, SLIT2, CDYL, LAMB3, CMSS1, NFKBIE, SAA4, SRGN, DISP3, IL15, UST, NAMPT, B4GALT1, MYL2, PLA2G4C, ZFAND5, OSBPL5, COXFA4L3, ABHD12, SVIL, TMOD3, CNGB1, STX1B, CRACDL, SIX2, LDLRAD4, BASP1, CTSC, SOCS2, KLF9, STN1, BTBD8, NOTCH2, RASSF4, PFKP, GRM5, EGFR, PPP1R2, PMAIP1, CYRIA, RNF19B, FOXO3, RAD51B, CANT1, FLRT2, SLX4IP, HIVEP2, ANK3, SLC12A7, DMBT1, TMEM265, PHLDB2, FNDC3B, STAC2, GPC1, CD82, SLC46A3, CPE, ITPKC, NFKBIZ, ZNF365, FOXP4, ZC3H12C, SMAD3, AKR1B1, STAB2, ZFHX3, KRT6B, OTUB2, KDM1A, ABLIM1, C11orf96, RNF145, SPATS2L, SELENOS, C2CD3, LOX, SERPINA1, NYAP1, FHOD3, PLXNB1, ZFY, TRIM47, ATP2B1, NALCN, ETS1, BEST3, ETS2, RHOBTB2, REPIN1, TIAM1, PYGB, ARFRP1, SLC1A3, ISG20, UBE2E2, FHDC1, PDE6A, EXT1, TENT5B, WDFY2, IL6R, TRIB1, SLC50A1, SLCO2A1, RAPGEF2, ZDHHC9, TIMM17B, HS3ST1, ANXA7, F3, CDKN1A, CXCL8, PLEKHA1, RWDD2A, TMCC3, TMEM272, KLF15, CLMN, NT5C1B, ITGB8, PDLIM4, MMP19, ARHGAP22, GBP1, MTMR1, ZEB2, APOO, CREB5, SLC35H1, BIRC2, PON3, FNDC11, TRAF1, ZC3H12A, PAG1, IRAK3, GCNT1, ERGIC1, POC1B, ZFP36, ACTL8, TRABD2A, CYB5A, SLC7A2, RFFL, PRRG4, PLAGL2, ATP1A1, EPSTI1, CTSS, PLB1, IFNGR1, HLA-F, MSANTD3, BMP8A, NXT2, APOBEC3A, GALNT15, POU5F1, CCDC121, CRYBG1, GYPC, SPINK13, BCL2A1, PTPN1, PHLDA1, CXCL2, LIFR, PHKG2, CHST7, SLC25A37, CCN2, C11orf91, SLC39A8, EIF2AK3, METTL26, TRIB2, PBX4, RIGI, ESPNL, CD109, ACAT2, ARHGAP25, CAV2, EDNRA, ITPR2, NELFE, TES, NKAIN2, TMEM88, DTWD1, THAP10, DDR1, PTHLH, DAGLA, BATF, FSTL3, SHB, RAB44, APBB2, SOX13, POLR1H, ABHD2, ACAN, DUSP1, SHISAL2A, TPRA1, KCNIP3, HSD3B7, CDKN2B, OPTN, LTB, GPX4, LOXL1, AGFG2, GBP2, ZMYND8, ECE1, SLCO4A1, HLA-A, DSP, MMP25, ERC2, NEDD4, VSTM2L, IRF2BP2, ZFP36L2, HAPLN3, TRPM3, MSANTD2, TAP1, TMEM156, AMPD3, SLC22A4, STAT5A, ALDH8A1, FRMD6, PML, PDE4D, ERN1, C18orf63, PPP1R3C, MUC22, STAT4, PXDN, DMXL2, IRS2, TSC22D2, IL1R2, CD83, ADHFE1, RRAS2, IRF1, NOCT, SHC3, CIB3, IFIH1, ELL2, KCTD3, RETREG1, CXCL1, HSF2BP, PPP1CB, PLSCR1, EFHD2, CD9, CCDC71L, PSMB9, TNC, LHFPL2, BAMBI, BTG3, CLDN1, APBA3, MAL, PSMB8, MN1, RAB3IP, SOX7, VEZF1, ARID5B, SLC49A3, FAM151B, GGT5, KRT5, SIK1, RIPOR2, MYO1E, TGM4, NLRP3, NCR3LG1, CD59, VMP1, UBASH3A, SLC39A14, CAVIN2, SUGCT, C20orf173, TWIST1, RUNX2, ITGA10, ST3GAL4, MAP4K4, RAPGEF4, S100A3, SLC43A3, RARB, PNRC1, FNIP2, TMEM42, CXCL6, PTPRJ, HELB, GCH1, TGS1, FBXW10B, SPDYA, USP31, ASAP2, PPP2CB, GABPB1, TAF4B, P4HA2, ETNK2, ADAMTS15, LRIG1, ALDH2, P3H2, NFKBIB, DNAJC15, PITRM1, CSF2, TMEM72, TMEM273, STXBP5, FPR1, CEBPD, MAGEC1, JUNB, HIF3A, ZNF319, CASTOR1, TAB2, CXCL5, THBS3, ZCCHC17, TNFSF14, ITGAV, SDCBP, PIEZO1, DNAJC6, ANKRD28, MYO1B
Column: 41467_2025_57693_MOESM6_ESM.xlsx-Genes_TNFDex-vs-veh_Up-Gene

Genes (532): SGCA, ABHD14B, CHI3L1, SLC2A1, FMN1, SOAT1, MPP7, SH3BP5L, SUN1, ZNF589, C6orf141, NR2F6, RCN2, CCNJL, ZNF786, SEMA4G, TCP11L1, ARMC6, ADAMTSL5, FCHSD1, ARMC7, TRIM26, MTMR10, TBC1D20, NDUFC2-KCTD14, DCK, NHSL3, ZNF223, TMEM41B, TOR1A, CDC42EP1, PUS7L, TCFL5, CNPY3, EDEM2, PITPNM1, C17orf75, ITPRID2, RSKR, DNAJB2, PDLIM7, ZNF250, WDR54, PHF23, AKIRIN2, IGFBP6, GOT2, ZNF398, LTBP3, NTAQ1, DPF2, PHLDB1, CAPRIN1, ZNF385C, LRRC42, NDUFA3, NUAK1, MPP2, PHLDA3, UBA7, CASP4, MAGIX, RNF2, CBX2, MGARP, THYN1, ZNF836, MEDAG, MYG1, CCZ1, PDIA6, ISY1-RAB43, CC2D1A, SERINC4, UBTF, MMP2, EIF4EBP1, NT5C3A, PCYT1A, SARM1, GDF15, YWHAG, HDAC2, ERCC2, MEIOC, ELL3, SIRT3, ZSCAN22, ARID5A, LLGL1, PHF7, ATP8B2, TRPM8, ATP5F1A, GALNT12, MEF2D, KPNB1, MRAS, MZT1, DAB2, BCKDHA, EDEM1, SNX18, EXOSC5, WSB2, UROS, TALDO1, CYP4V2, RARA, CALHM4, NRSN2, C11orf42, AUNIP, FBXO27, PBX2, CCNB1IP1, PEX5, SEC24C, ARL6, HINFP, CELF4, CD24, ITGA3, MCEE, RTL10, DCAF11, DGKE, XPO6, MESD, CHPF, HBEGF, CARM1, KRT17, INPPL1, NDUFS8, FAM174A, HSPE1-MOB4, PIERCE2, TMC7, EPOR, GRK2, TMEM250, CNN1, KLC3, UNC93B1, NEDD8, SERTAD4, ALDH4A1, SMIM7, TRAF5, SLC7A7, DVL3, AP3M2, MRPL52, MIIP, AGER, PXT1, LRRC47, CRYBG2, MR1, TCTN2, RAB30, UBXN2B, WFS1, PADI1, KIFC1, CDH23, BAHD1, SHFL, FLYWCH2, DNAAF10, HPSE, C17orf113, YIF1B, B4GALNT2, TRIB3, ARHGAP23, C1orf198, TRAPPC4, SNX3, AXL, KCNK3, COMMD7, ZBTB24, CCNB1, GXYLT1, MACF1, GPR132, CTSZ, GNB1L, ARPIN, NOG, TFAP2A, PPT2, NTN3, AAAS, C1QTNF2, NFRKB, KAZALD1, ACTR5, LMNB1, SDHA, LAYN, KRI1, EXO1, ST6GALNAC6, RAB43, ZBTB18, OGFR, NDUFA12, CDCP1, SSH3, RNF8, WDR3, ATF6B, ANKRD34A, GPRC5A, RASSF1, ABRAXAS1, CES2, PARP3, NISCH, MYL9, MMP14, VSIG10, CACNB1, APOF, PKN3, REST, MIEF1, HSPA4, WIPI2, CORO7-PAM16, HDAC5, PACSIN3, TMEM87B, ARHGEF25, FOXJ2, BLTP2, KRT80, NABP1, ORC1, PGBD2, ZNF17, NR2F2, TEP1, ATG16L1, NUFIP2, MYPN, LIMS3, ATP6V0A1, TMEM179B, DDX42, POPDC1, LRP10, ZNF625, EHBP1L1, CDH3, ZSCAN12, NFIL3, INPP5J, FAM193B, ZBTB1, FXYD5, RUNDC1, KDM3A, OR2A1, NUP42, SWSAP1, KBTBD4, DNMT3B, MTMR6, MAFK, ZXDC, SSC4D, POLR3GL, LIMS4, XRCC1, LSM14B, LSM4, FLVCR1, ID3, EPS8L2, P4HB, CAD, VSIR, PELI3, BSCL2, ZNF530, POGLUT2, CSTF1, NT5E, HDAC1, CYP24A1, CPA5, KCTD7, EMP1, TMEM184A, DNAJC4, CRAT, HACD1, OR2A42, TRIT1, APBB1, IL23A, HCFC2, ZNF639, TOR4A, AURKA, AJUBA, SLC1A4, ARHGAP11B, SFXN3, EEF1AKMT4, WNT7B, ESYT1, ARHGEF1, ACLY, TMEM201, ECHDC3, TSFM, HEATR3, KRTAP2-3, PPP1R7, STX1A, CISD3, ACVR1B, HEATR6, ID1, NF2, RNF168, LGALS2, TMEM53, ABHD1, ZNF675, EEF1AKMT4-ECE2, STK38L, DDI2, GLUD1, AP2M1, SYNJ2, GPRIN1, EIF5A2, FMNL1, PM20D2, ENC1, ZNF549, FYTTD1, CHTF18, OR51B5, ACTC1, GDPGP1, MKX, CATSPER1, PPP1R3E, SNX11, LASP1, L3HYPDH, MOB4, NAT14, URGCP, TCAF2, CDR2, IGFBP3, SERTAD3, NLRP2, DHX16, PAFAH1B2, C8orf58, GRK6, OSTM1, NEDD8-MDP1, SYF2, HES1, SEMA4F, SEMA3F, CEP20, FXYD7, TMEM94, MAMDC4, PTPA, KCNN4, ZNF598, MISP, ZNF592, ALG1, PLEKHF1, NUDT5, C21orf91, P3H3, DUSP4, AASDHPPT, C17orf67, TTC9C, ORMDL1, GON7, PTPRC, MAP3K7CL, MSL1, TRIP6, PPP1R9B, PPIL3, HOXB4, GATA2, ERLIN2, AP5B1, GPR180, BAK1, ARHGEF5, CIZ1, RNF11, PPP3R1, GYG1, ACOX2, CPA4, CMTM7, ALDH3B1, SMAD7, MRGPRF, MMACHC, DBN1, WHAMM, STX6, LZTS2, KRT23, ENO2, MSL3, LMNA, NAA40, KIF1C, RNF31, ANP32A, SYNE4, CACNG4, PRMT9, TMEM219, AZIN2, RPS6KA4, TBC1D13, PRIM1, SOCS6, PRX, KLHL10, CAPG, GLIS2, ING4, GREM1, PPOX, TUT1, GRHPR, VSIG2, C9orf50, RAET1E, HDGFL2, UBL4A, PCGF2, ISY1, CSK, IL17RC, MAP2K3, BST1, ZNF791, RIN1, MAPK3, ZNF865, HK1, FHIP1B, CAVIN1, GNG13, ABCB6, CHRNG, JKAMP, HOXB3, ITGA7, FST, TRAM1, CETP, ABHD4, SS18L1, DNPEP, NACC1, TUFT1, HMOX2, ZNF746, CLDND2, LXN, LAG3, OAS2, TINAGL1, MSL2, FAABTP, ENTPD7, ATG4B, HMGN3, CISD1, SPAG5, ENG, MMP24-AS1-EDEM2, UNC45A, ACAA2, ARAP3, RDH5, DAD1, QRSL1, FKBP8, GNG11, ABHD17C, KRABD3, ZNF226, PLEKHO1, PXK, FXR2, CNRIP1, C19orf12, SPRED3, TLE3, NDUFS2, SULT1A4, PIGS, F12, SLC35C1, PHF1, PHAF1, KLF16, CORO7, SINHCAF, RRM2B, STING1, CCDC134, SYNPO2L, ERCC3, PLK1
Column: 41467_2025_57693_MOESM6_ESM.xlsx-Genes_TNFDex-vs-veh_Down-Gene

Genes (463): CNGB1, PLIN2, ABHD2, PPP1CB, PTHLH, BAG3, PAG1, SYNPO2, GNG12, ATP1A1, GLIS3, NET1, TTLL12, TMEM42, HEG1, PRKCH, WNT5A, NSMCE1, CRACDL, PRCD, WASF3, TNS4, SIX2, CAVIN2, LMCD1, ANKRD55, EPS8, SERPINA5, RAB20, DSEL, BATF, P4HA3, SERPINA1, SLC38A4, PNOC, CCDC126, NPR3, C11orf91, MT1X, HHIP, PMAIP1, ARMC8, PHLDA1, SELENOS, NYAP1, DSP, ARID5B, TAP1, EIF4E3, PNRC1, SLC22A5, ALOX5AP, TRNP1, IRAK3, GSDMD, PACSIN2, SSTR2, TXNIP, KIF13B, STRA6, PLXNC1, GAS2L1, ZFP36L2, SYN2, S100A10, RAB8B, CSNK1D, THBD, CHIC2, SIK1, DMBT1, SPOP, IFIT5, FHL1, ZNF217, CEBPB, MCF2L2, VEZF1, SEC14L2, CDADC1, CACNA1C, ST3GAL1, HFM1, IRF2BP2, CDK5R2, GCNT1, MYL2, HPCAL1, PHKG2, TMEM164, CPEB4, EIF2AK3, PRKN, SORT1, CPNE7, SPATS2L, DUSP10, SLC25A48, ASCC2, BMP1, FOXL1, CACNA2D3, KLF9, CCDC107, TBC1D8, C3, SLC14A2, ZNF697, SLC45A1, RBKS, FOXC2, PLAGL2, SAA2, SLCO2A1, CD109, SLK, PLB1, CCDC181, PPTC7, PLA2G6, HECTD2, DUSP1, ZNF189, BCL6, FOXO3, SGK1, BEAN1, VSTM2L, SP110, EPSTI1, TIGD2, SETD7, STAB2, SLC26A2, NEBL, ZFP36L1, NT5C1B, SDK1, EGFLAM, CYRIA, SLC7A14, PER1, CLASP1, CAV1, TRIB2, STAC2, SHISA2, SLC25A18, WBP4, JAK1, HOGA1, ABTB2, STOM, SHROOM3, FOXO1, SLCO5A1, LAD1, ITPKC, KCMF1, DCUN1D3, ZEB2, EYA2, ASAP2, METTL13, TIPARP, TRIOBP, PARP1, PLXNA2, TSC22D3, PANX1, REXO5, MYT1, SLA, GDF6, BCL2L1, CPLX2, PYGB, TK2, PPP2CB, ZDHHC9, STK35, ERC2, AKR1B10, ZNF287, ADGRF4, COG1, ANGPTL4, TPBG, HS3ST3A1, UBE2L6, CCN4, STN1, EPB41L5, ACSL1, TPRA1, UGP2, SH3RF3, SLC38A1, CHST3, XIRP1, GGT5, MSANTD2, CLK4, PTGIS, FAM53A, TES, PPP1R3C, ARMC12, SLC1A3, MT1M, FDX1, SCNN1A, SLC5A1, ITGAV, MTNAP1, ZC3H12C, ALDH1A3, RASL10A, IFITM10, KRT7, KCTD3, KCNJ16, GRAP, HIF3A, TGIF1, CCNG1, ZMYND8, KLF4, STRADB, PLXNB1, SEC14L1, RNF113B, TMEM156, RPS6KA2, SOX9, NEDD4, SLC22A4, TGM4, RXFP2, SYT8, IP6K3, TNFRSF21, SHROOM2, PXYLP1, MFSD2A, ESAM, STC1, YWHAQ, DUSP5, DPYSL2, B3GNT5, TG, NTRK2, SPINK13, EDNRA, TNFRSF10C, C1orf116, TMCC3, LYRM1, CIITA, FKBP5, MAOA, ENTPD6, BAIAP2, TNNT2, TOP1, LRRC8A, ZNF354A, PPME1, MT2A, KLF15, ITGA5, NIN, PINX1, MAGEC1, DDIT4, SH3TC1, PGM3, RAD9B, ABLIM3, DHX58, LDHA, BTN2A2, KRT37, KCNIP3, GLP2R, PTPN1, ITGA10, CMKLR2, REN, CNDP1, PFKP, CD300E, CSF3, SH3BP4, SLC19A2, RCVRN, DOP1A, MAP2, TEX2, S1PR3, CDC37L1, TBPL1, RIPK4, IRS2, DENND3, ZFHX3, IL19, ENKUR, SLCO4A1, TENT5B, DDR1, LOX, CDC42EP3, COL21A1, SLC30A2, CAV2, AKNAD1, SGPP2, NAP1L1, SHC3, TIPE3, PRSS57, PDLIM1, TFCP2L1, ENPEP, HSF2BP, TCAF1, SLAMF8, NDFIP2, IFIT1, ARHGEF39, PLSCR2, IL1R2, NT5C1B-RDH14, MTFP1, FHL3, GRAP2, GADD45B, IGFBP2, ASB4, FAT4, ZNF319, MAP3K6, RNF175, IL6ST, AGFG2, OSR1, OXCT2, ITGBL1, DPEP1, P4HA2, PGF, TRIB1, TLE1, GPC1, USPL1, PXN, USB1, CDKN1A, ATP2B4, GRAPL, NRIP1, SOCS2, UBALD2, FNDC3A, SFTPC, PDZD8, HS3ST1, BOD1, MT1E, ZBTB16, SMIM3, GSTO2, GCLC, PHYHIP, TENM4, AMMECR1, GAS1, MND1, ITPKA, FLVCR2, SAA1, TRABD2A, CCDC80, PSMB8, CYGB, ARHGAP25, SLC16A12, ART4, KLHL4, ADGRG2, FOXP4, PDK4, DECR1, RIPOR2, RAD51B, CYP4B1, ETNK2, RGCC, KCTD1, ALCAM, KRT8, SERPINA3, ABTB3, MMD, DUSP23, ZFAND5, FSTL3, PDLIM4, CPD, EXTL1, CRADD, MLPH, RAPGEF2, ACTL8, IL1R1, PRDX6, CYTH4, EDN2, STK11, NOVA2, PRRG1, KCNJ6, MXD1, ERRFI1, DACT1, AREG, ELL2, TSPAN9, DLL1, STOML1, HMGA2, MRPL33, LIFR, TGS1, HAS3, SLC46A3, BEST3, MGAT4A, EBI3, PLSCR1, IGFBP1, SLC2A12, IRX1, TSC22D2, ACSL3, SAA2-SAA4, RFESD, BBS10, DNAJC15, KRT32, CCDC121, TLR2, DUSP6, FAS, ANKRD1, CST3, GAB3, JPH2, NT5DC3, CNKSR3, IRX2
Column: 41467_2025_57693_MOESM6_ESM.xlsx-Genes_TNFDex-vs-TNF_Up-Gene

Paper: PMC11958640 (part 1 of 2)
